Paper: PMC13713548
Source: Rummagene, which extracts columns of genes from supplementary tables. Genes are given as human symbols even where the study used another organism, and not in the table's order.

Column: 41375_2026_3125_MOESM1_ESM.pdf-3-Gene
Genes (5): RUNX1, TET2, ASXL1, DNMT3A, SF3B1
